Paper: PMC9368827
Source: Rummagene, which extracts columns of genes from supplementary tables. Genes are given as human symbols even where the study used another organism, and not in the table's order.

Column: ijms-23-08371.nxml--Gene_Name
Caption: the combination of the melting temperature shift ∆T and p value of the shift (**Table 1**)  Top 10 protein candidates interacting with isoAsp in a peptideGOT1GMPRNIPSNAP3AGMNNHEXIM1MTAPPPP1R2SUMO2CALUGSR
Genes (10): CALU, GMNN, GMPR, GOT1, GSR, HEXIM1, MTAP, NIPSNAP3A, PPP1R2, SUMO2
